Paper: PMC4221669
Source: Rummagene, which extracts columns of genes from supplementary tables. Genes are given as human symbols even where the study used another organism, and not in the table's order.

Column: 12875_2014_Article_174.nxml--Unnamed_0
Caption: Table **1**  Participant characteristicsS1S2S3S4S5S6S9S10S11S12S13S14S15S16S17S18S19S20S21S22S23S24S25S26S27BA1BC1BC2BC3R1R2R3R4R5D1D2D3D4D5
Genes (21): CD1A CD1D CHMP2A DIO2 DIO3 MAB21L3 PSMD1 RPS13 RPS15 RPS16 RPS17 RPS18 RPS19 RPS20 RPS21 RPS23 RPS24 RPS25 RPS26 RPS27 RPS5
